Gene lists read by software from the paper's tables and supplementary files (Rummagene). Names were converted to human gene symbols, whatever the organism studied; row order is not kept.

Genes (16): TNNT2 JPH2 SCN5A ACTC1 TTN PLN LMNA DSP NEXN ACTN2 FLNC BAG3 TPM1 RBM20 DES MYH7
Column: 12967_2023_4282_MOESM3_ESM.xls-Table_S3-Table_S3_Rare_variants_in_high_evidence_genes_identified_in_the_Fuwai_DCM_HTx_cohort_
Caption: to be above 90%. The percentage of bases with a Phred score greater than **3**  Additional file 3: Table S1. Quality control statistics for sequencing. DCM, dilated cardiomyopathy; Q20, percentage of bases with a Phred score greater than 20 to the total bases; Q30, percentage of bases with a Phred score greater than 30 to the total bases. Table S2. The number of variants carried by each DCM patient before and after filtering. DCM, dilated cardiomyopathy. Table S3. Rare variants in high evidence genes identified in the Fuwai DCM HTx cohort. One TTN variant (NM_133379:exon46:c.C12949T:p.Q4317X) was predicted to be VUS since it affects only the Novex-3 isoform. Bold PMID represents the paper focused on the HTx patients. ACMG/AMP, American College of Medical Genetics and Genomics and the Association for Molecular Pathology; ACTC1, actin alpha cardiac muscle 1; ACTN2, actinin alpha 2; B, benign; BAG3, BAG cochaperone 3; DCM, dilated cardiomyopathy; DES, desmin; DSP, desmoplakin; FLNC, filamin C; HTx, heart transplantation; JPH2, junctophilin 2; LB, likely benign; LMNA, lamin A/C; LP, likely pathogenic; MYH7, myosin heavy chain 7; NEXN, nexilin F-actin binding protein; P, pathogenic; PLN, phospholamban; RBM20, RNA binding motif protein 20; SCN5A, sodium voltage-gated channel alpha subunit 5; TNNT2, troponin T2, cardiac type; TTN, titin; VUS, variant of unknown significance. Table S4. The clinical characterization of DCM in relation to P/LP variant status. Continuous variables are expressed as the mean ± SD values, and all categorical variables are depicted using relative frequency distributions. Disease course: months from symptom onset to heart transplantation. AF, atrial fibrillation; BAG3, BAG cochaperone 3; BMI, body mass index; DCM, dilated cardiomyopathy; FLNC, filamin C; IVS, interventricular septum; LAD, left atrial diameter; LMNA, lamin A/C; LP, likely pathogenic; LVEDD, left ventricular end-diastolic dimension; LVEF, left ventricular ejection fraction; NYHA, New York Heart Association classification; P, pathogenic; RVD, right ventricle diameter; TTN, titin. P value < 0.05 = *, < 0.01 = **. Table S5. Clinical characterization of DCM in patients with one P/LP variant and those with more than one P/LP variant. Continuous variables are expressed as the mean ± SD values, and all categorical variables are depicted using relative frequency distributions. Disease course: months from symptom onset to heart transplantation. AF, atrial fibrillation; BMI, body mass index; DCM, dilated cardiomyopathy; IVS, interventricular septum; LAD, left atrial diameter; LP, likely pathogenic; LVEDD, left ventricular end-diastolic dimension; LVEF, left ventricular ejection fraction; NYHA, New York Heart Association classification; P, pathogenic; RVD, right ventricle diameter

Paper: PMC10351148
